Gene lists read by software from the paper's tables and supplementary files (Rummagene). Names were converted to human gene symbols, whatever the organism studied; row order is not kept.

Genes (25): APC, ATM, BARD1, BMPR1A, BRCA1, BRCA2, BRIP1, CDH1, CDK4, CHEK2, MLH1, MSH2, MSH6, MUTYH, NBN, PALB2, PMS2, POLD1, POLE, PTEN, RAD51C, RAD51D, SMAD4, STK11, TP53
Column: v1.xml-Table_2-Gene

Paper: PMC6625900
